Source: Rummagene, which extracts columns of genes from supplementary tables. Genes are given as human symbols even where the study used another organism, and not in the table's order.

Genes (6): MSH5, C6orf47, PRB3, GPANK1, BAG6, CLIC1
Column: main.nxml--Group
Caption: on the body weight and allotted to seven groups; each group comprised 8 animals [**Table 1**]  Allocation of animalsG1G2G3G4G5G6G7

Paper: PMC8642710
